Source: Rummagene, which extracts columns of genes from supplementary tables. Genes are given as human symbols even where the study used another organism, and not in the table's order.

Genes (5): REC8, SYCP2, SYCP3, IHO1, RAD21L1
Column: gkz754.nxml--Unnamed_2
Caption: appear to be conserved in eukaryotes, at least in terms of their functions (Table **2**)  Conservation of Mer2 related protein and axial componentsIHO1HORMAD1/2SYCP2SYCP3REC8RAD21L

Paper: PMC6821256
